Source: Rummagene, which extracts columns of genes from supplementary tables. Genes are given as human symbols even where the study used another organism, and not in the table's order.

Genes (5): TFPI2, GAPDH, GPC3, MFAP4, ABCA8
Column: fgene-12-627117.nxml--Gene
Caption: synthesized by Sangon Biotech (Shanghai, China). The sequences of the primers are shown in **Table 2**  Primers used for qRT-PCRABCA8GPC3TFPI2MFAP4GAPDH

Paper: PMC8110910
